Paper: PMC10941355
Source: Rummagene, which extracts columns of genes from supplementary tables. Genes are given as human symbols even where the study used another organism, and not in the table's order.

Column: 12967_2024_5087_MOESM2_ESM.xlsx-Sheet1-Table_S2_The_profiling_of_key_targets_in_this_study
Genes (375): ABCC2, ACE, ACE2, ADA, ADAM8, ADCY5, ADRM1, AGTR2, ANPEP, APH1A, APH1B, ASAH1, ASH2L, AVPR1A, AVPR1B, AVPR2, BACE1, BHMT, BIRC3, BMP1, BRCA1, BRS3, C3AR1, C5AR1, CA2, CACNA1B, CALCRL, CAPN1, CAPN2, CAPNS1, CARM1, CASP1, CASP10, CASP2, CASP3, CASP4, CASP6, CASP7, CASP8, CASP9, CBX2, CBX4, CBX6, CBX7, CBX8, CCKAR, CCKBR, CCNA2, CCND1, CCR3, CDK2, CDK4, CDY1, CDY1B, CDYL, CDYL2, CELA1, CFB, CHRND, CMA1, CPA1, CPA3, CPB1, CPB2, CPN1, CSK, CTRB1, CTRC, CTRL, CTSB, CTSC, CTSD, CTSE, CTSF, CTSG, CTSH, CTSK, CTSL, CTSS, CTSV, CYP51A1, DDOST, DGAT1, DHFR, DLG4, DNPEP, DPP4, DPP7, DPP8, DPP9, ECE1, EDNRA, EDNRB, ELANE, ENPEP, EPHX2, EPOR, ERAP1, ERAP2, F10, F11, F12, F13A1, F2, F2R, F2RL1, F7, FAP, FCER2, FKBP1A, FKBP5, FNTA, FNTB, FOLH1, FPGS, FPR1, FURIN, GART, GHSR, GLO1, GLUL, GNPAT, GPR139, GRB2, GRIA1, GRIA3, GRIK1, GRIK2, GRIN1, GRIN2A, GRIN2B, GRPR, GSTA1, GSTA2, GSTK1, GSTM1, GSTP1, GZMB, HAGH, HARS1, HDAC1, HDAC10, HDAC11, HDAC6, HDAC8, HGFAC, HLA-A, HLA-DRB1, HLA-DRB3, HMGCR, HPGDS, HPN, HRAS, HRH1, HRH2, HRH3, HRH4, IL1B, IL2RA, ITGA2, ITGA2B, ITGA4, ITGA5, ITGAV, ITGB1, ITGB3, ITGB5, ITGB7, ITGB8, KDM1A, KEAP1, KISS1R, KLK1, KLK3, KLK4, KLK5, KLK7, KLK8, KLKB1, KMT2A, KYNU, LAP3, LGMN, LNPEP, LTA4H, MAGI3, MBOAT4, MC1R, MC3R, MC4R, MC5R, MDM4, METAP2, MME, MMEL1, MMP1, MMP10, MMP11, MMP12, MMP13, MMP14, MMP17, MMP2, MMP3, MMP7, MMP8, MMP9, MNAT1, NAAA, NAALAD2, NCOR2, NCSTN, NMBR, NMUR1, NMUR2, NOD1, NOD2, NOS1, NOS2, NOS3, NPFFR1, NPFFR2, NPPA, NPR1, NPR3, NPY1R, NPY4R, NRP1, NTSR1, NTSR2, ODC1, OPRD1, OPRK1, OPRL1, OPRM1, OTC, P2RY12, PADI1, PADI2, PADI3, PADI4, PADI6, PAM, PARP3, PCSK1, PCSK2, PCSK5, PCSK6, PCSK7, PDF, PDYN, PEPD, PGA5, PGC, PGGT1B, PIN1, PLA2G5, PLAT, PLAU, PLG, PLK2, PPARG, PPIA, PPID, PPM1B, PRCP, PRKACA, PRMT1, PROC, PRSS1, PRSS3, PRSS8, PSEN1, PSEN2, PSENEN, PSMA1, PSMA2, PSMA3, PSMA4, PSMA5, PSMA6, PSMA7, PSMA8, PSMB1, PSMB10, PSMB11, PSMB2, PSMB3, PSMB4, PSMB5, PSMB6, PSMB7, PSMB8, PSMB9, PSMC1, PSMC2, PSMC3, PSMC4, PSMC5, PSMC6, PSMD1, PSMD11, PSMD12, PSMD13, PSMD14, PSMD2, PSMD3, PSMD4, PSMD6, PSMD7, PSMD8, PTPN1, PTPN2, PTPN6, PTPN9, PTPRA, PTPRB, PTPRC, PYGL, QRFPR, RARS1, RBBP5, REN, RNPEP, RPS6KA4, RRM1, SEM1, SIGMAR1, SIRT1, SIRT2, SIRT3, SIRT5, SLC15A1, SLC15A2, SLC1A1, SLC1A2, SLC1A3, SLC2A4, SLC7A5, SPSB2, SRC, SSTR1, SSTR2, SSTR3, SSTR4, SSTR5, ST14, ST3GAL1, STAT3, STAT6, TACR1, TACR2, TACR3, TAS1R1, TERT, TGM1, TGM2, TH, TLR2, TMPRSS11D, TMPRSS15, TMPRSS2, TMPRSS6, TPH1, TPP2, TPSAB1, TRHR, TXNRD1, TYR, UBE2I, WDR5, XIAP, XPNPEP1, XPNPEP2, YARS1

Column: 12967_2024_5087_MOESM2_ESM.xlsx-Sheet1-Unnamed_1
Genes (377): ACE, ACKR3, ADAM17, ADAM8, ADAM9, ADORA1, ADORA2A, ADORA3, ADRB1, ADRB2, ADRB3, ADRM1, AGTR1, AGTR2, ALK, ALOX5AP, ANPEP, APH1A, APH1B, APP, AURKA, AVPR1A, AVPR2, BACE1, BACE2, BDKRB1, BIRC2, BIRC3, BRCA1, C3AR1, CA1, CA12, CA2, CA9, CACNA1H, CALCRL, CAPN1, CAPNS1, CARM1, CASP1, CASP3, CASP6, CASP7, CASP8, CASR, CBX4, CBX7, CBX8, CCKAR, CCKBR, CCNA1, CCNA2, CCND1, CCR3, CCR8, CDK2, CDK4, CDK6, CDK9, CELA1, CETP, CFB, CHRM3, CHRM5, CHRND, CPB1, CPB2, CPN1, CSNK2A1, CSNK2A2, CTSB, CTSD, CTSE, CTSH, CTSK, CTSL, CTSS, CXCR3, CYP26A1, DDOST, DGAT1, DHFR, DLG4, DNMT3B, DOT1L, DPP4, DPP7, DPP8, DPP9, DRD2, ECE1, EDNRA, EDNRB, EGFR, EGLN1, EGLN2, EGLN3, ELANE, ENGASE, ENPEP, EPHA2, EPHX2, ERAP1, ERAP2, ERBB2, F10, F11, F2, F2RL1, F3, F7, FAP, FDFT1, FNTA, FNTB, FOLR1, FOLR2, FOS, FPGS, FPR1, FPR2, FUCA1, FURIN, GALR1, GALR2, GART, GBA1, GHRL, GHSR, GLO1, GLUL, GNPAT, GNRHR, GPR142, GPR34, GRB2, GRIA1, GRIK1, GRIK2, GRIK3, GRK2, GSK3B, GSTA1, GSTA2, GSTK1, GSTM1, GSTP1, GZMB, HCAR2, HDAC1, HDAC10, HDAC11, HDAC2, HDAC3, HDAC4, HDAC6, HDAC8, HGFAC, HLA-A, HLA-DRB1, HLA-DRB3, HMGCR, HPN, HRH1, HSD11B1, HSD11B2, HSD17B3, HSP90AA1, HSP90AB1, IDE, IKBKB, ITGA2, ITGA2B, ITGA3, ITGA4, ITGA5, ITGAV, ITGB1, ITGB3, ITGB5, ITGB6, ITGB7, JAK1, JAK2, JAK3, JUN, KARS1, KCNH2, KDM1A, KIF11, KISS1R, KLK1, KLK3, KLKB1, LAP3, LCK, LNPEP, LTA4H, MAGI3, MAP2K7, MAPK1, MAPK14, MAPK8, MC1R, MC3R, MC4R, MC5R, MEN1, MET, METAP2, MLNR, MLX, MME, MMP1, MMP10, MMP12, MMP13, MMP14, MMP17, MMP2, MMP3, MMP7, MMP8, MMP9, NAAA, NCOR2, NCSTN, NMT1, NMUR2, NOS2, NPFFR1, NPFFR2, NPPA, NPY4R, NR1H4, NRP1, NTSR1, NTSR2, OPRD1, OPRK1, OPRM1, OXTR, P2RX7, P2RY12, PARP1, PCSK6, PDE5A, PDF, PDGFRB, PDYN, PEPD, PGA5, PGC, PGGT1B, PIK3CA, PIM1, PIM2, PIM3, PIN1, PLA2G2A, PLA2G5, PLAT, PLAU, PLG, PLK1, PPARA, PPARG, PPIA, PPM1B, PPP1CA, PPP5C, PREP, PRKCA, PRKCD, PRKCE, PRLR, PRMT1, PROC, PRSS1, PSEN1, PSEN2, PSENEN, PSMA1, PSMA2, PSMA3, PSMA4, PSMA5, PSMA6, PSMA8, PSMB1, PSMB10, PSMB11, PSMB2, PSMB3, PSMB4, PSMB5, PSMB6, PSMB7, PSMB8, PSMB9, PSMC1, PSMC2, PSMC3, PSMC4, PSMC5, PSMC6, PSMD1, PSMD11, PSMD12, PSMD13, PSMD14, PSMD2, PSMD3, PSMD4, PSMD7, PSMD8, PTGS2, PTPN1, PTPN2, PYGL, QRFPR, REN, RNPEP, ROCK2, RRM1, SEM1, SETD2, SETD7, SIRT1, SIRT2, SIRT3, SLC10A2, SLC15A1, SLC22A6, SLC46A1, SLC5A1, SLC5A2, SLC6A1, SLC6A3, SOAT1, SORT1, SPHK1, SPSB2, SRC, SSTR1, SSTR2, SSTR3, SSTR4, SSTR5, ST14, STAT3, SYK, TACR1, TACR2, TACR3, TBXA2R, TBXAS1, TGM2, TMPRSS11D, TMPRSS15, TMPRSS6, TNF, TNFRSF10A, TPH1, TPP2, TPSAB1, TRHR, TUBB1, TYMS, UBE2I, UGCG, UTS2R, WDR5, XIAP, XPNPEP1, XPNPEP2, YARS1

Column: 12967_2024_5087_MOESM2_ESM.xlsx-Sheet1-Unnamed_2
Genes (244): ACE, ADAM8, ADRM1, AGTR2, ANPEP, APH1A, APH1B, AVPR1A, AVPR2, BACE1, BIRC3, BRCA1, C3AR1, CA2, CALCRL, CAPN1, CAPNS1, CARM1, CASP1, CASP3, CASP6, CASP7, CASP8, CBX4, CBX7, CBX8, CCKAR, CCKBR, CCNA2, CCND1, CCR3, CDK2, CDK4, CELA1, CFB, CHRND, CPB1, CPB2, CPN1, CTSB, CTSD, CTSE, CTSH, CTSK, CTSL, CTSS, DDOST, DGAT1, DHFR, DLG4, DPP4, DPP7, DPP8, DPP9, ECE1, EDNRA, EDNRB, ELANE, ENPEP, EPHX2, ERAP1, ERAP2, F10, F11, F2, F2RL1, F7, FAP, FNTA, FNTB, FPGS, FPR1, FURIN, GART, GHSR, GLO1, GLUL, GNPAT, GRB2, GRIA1, GRIK1, GRIK2, GSTA1, GSTA2, GSTK1, GSTM1, GSTP1, GZMB, HDAC1, HDAC10, HDAC11, HDAC6, HDAC8, HGFAC, HLA-A, HLA-DRB1, HLA-DRB3, HMGCR, HPN, HRH1, ITGA2, ITGA2B, ITGA4, ITGA5, ITGAV, ITGB1, ITGB3, ITGB5, ITGB7, KDM1A, KISS1R, KLK1, KLK3, KLKB1, LAP3, LNPEP, LTA4H, MAGI3, MC1R, MC3R, MC4R, MC5R, METAP2, MME, MMP1, MMP10, MMP12, MMP13, MMP14, MMP17, MMP2, MMP3, MMP7, MMP8, MMP9, NAAA, NCOR2, NCSTN, NMUR2, NOS2, NPFFR1, NPFFR2, NPPA, NPY4R, NRP1, NTSR1, NTSR2, OPRD1, OPRK1, OPRM1, P2RY12, PCSK6, PDF, PDYN, PEPD, PGA5, PGC, PGGT1B, PIN1, PLA2G5, PLAT, PLAU, PLG, PPARG, PPIA, PPM1B, PRMT1, PROC, PRSS1, PSEN1, PSEN2, PSENEN, PSMA1, PSMA2, PSMA3, PSMA4, PSMA5, PSMA6, PSMA8, PSMB1, PSMB10, PSMB11, PSMB2, PSMB3, PSMB4, PSMB5, PSMB6, PSMB7, PSMB8, PSMB9, PSMC1, PSMC2, PSMC3, PSMC4, PSMC5, PSMC6, PSMD1, PSMD11, PSMD12, PSMD13, PSMD14, PSMD2, PSMD3, PSMD4, PSMD7, PSMD8, PTPN1, PTPN2, PYGL, QRFPR, REN, RNPEP, RRM1, SEM1, SIRT1, SIRT2, SIRT3, SLC15A1, SPSB2, SRC, SSTR1, SSTR2, SSTR3, SSTR4, SSTR5, ST14, STAT3, TACR1, TACR2, TACR3, TGM2, TMPRSS11D, TMPRSS15, TMPRSS6, TPH1, TPP2, TPSAB1, TRHR, UBE2I, WDR5, XIAP, XPNPEP1, XPNPEP2, YARS1

Column: 12967_2024_5087_MOESM2_ESM.xlsx-Sheet1-Unnamed_4
Genes (136): ACE, ADAM8, ADRM1, AGTR2, ANPEP, AVPR2, BIRC3, BRCA1, CA2, CAPNS1, CARM1, CASP1, CASP3, CASP7, CASP8, CBX4, CBX7, CBX8, CCKBR, CCNA2, CCND1, CDK2, CDK4, CPB2, CTSB, CTSD, CTSH, CTSL, CTSS, DPP4, EDNRA, EDNRB, ELANE, F11, F2, F2RL1, F7, FAP, FURIN, GLO1, GLUL, GNPAT, GRB2, GRIK1, GSTA1, GSTK1, GSTM1, GSTP1, GZMB, HDAC1, HDAC10, HDAC11, HDAC6, HDAC8, HGFAC, HLA-A, HLA-DRB1, HMGCR, HPN, HRH1, ITGA2, ITGA2B, ITGA5, ITGAV, ITGB1, ITGB3, ITGB5, KDM1A, KISS1R, KLK3, LNPEP, MC4R, MME, MMP1, MMP10, MMP12, MMP13, MMP14, MMP2, MMP3, MMP7, MMP8, MMP9, NAAA, NCOR2, NCSTN, NOS2, NRP1, NTSR1, OPRD1, OPRK1, OPRM1, PGC, PIN1, PLAT, PLAU, PLG, PPARG, PPIA, PRMT1, PSEN1, PSEN2, PSMA6, PSMB2, PSMB8, PSMC3, PSMC6, PSMD1, PSMD14, PSMD2, PSMD4, PSMD7, PSMD8, PTPN1, PTPN2, PYGL, REN, RRM1, SIRT1, SIRT2, SIRT3, SLC15A1, SRC, SSTR1, SSTR2, SSTR3, SSTR4, SSTR5, ST14, STAT3, TGM2, TMPRSS6, TPH1, UBE2I, WDR5, XIAP

Column: 12967_2024_5087_MOESM3_ESM.xlsx-Sheet1-Unnamed_1
Genes (65): ACE, ADRM1, ANPEP, BIRC3, BRCA1, CASP1, CASP3, CASP7, CASP8, CCNA2, CCND1, CDK2, CDK4, CTSB, CTSD, CTSL, CTSS, DPP4, ELANE, F2, F7, FURIN, GRB2, HDAC1, HDAC11, HDAC6, HDAC8, ITGA2, ITGA2B, ITGA5, ITGAV, ITGB1, ITGB3, KDM1A, MME, MMP1, MMP13, MMP14, MMP2, MMP3, MMP7, MMP9, NCOR2, PLAT, PLAU, PLG, PPARG, PSEN1, PSMA6, PSMB2, PSMB8, PSMC3, PSMC6, PSMD1, PSMD14, PSMD2, PSMD4, PSMD7, PSMD8, REN, SIRT1, SIRT2, SRC, STAT3, XIAP

Column: 12967_2024_5087_MOESM3_ESM.xlsx-Sheet1-Unnamed_4
Genes (64): ADAM8, AGTR2, AVPR2, CA2, CAPNS1, CARM1, CBX4, CBX7, CBX8, CCKBR, CPB2, CTSH, EDNRA, EDNRB, F11, F2RL1, FAP, GLO1, GLUL, GNPAT, GRIK1, GSTA1, GSTK1, GSTM1, GSTP1, GZMB, HDAC10, HGFAC, HLA-A, HLA-DRB1, HMGCR, HPN, ITGB5, KLK3, LNPEP, MC4R, MMP10, MMP12, MMP8, NCSTN, NOS2, NRP1, OPRD1, OPRM1, PGC, PIN1, PPIA, PRMT1, PSEN2, PTPN1, PTPN2, PYGL, RRM1, SIRT3, SLC15A1, SSTR1, SSTR3, SSTR4, ST14, TGM2, TMPRSS6, TPH1, UBE2I, WDR5
